Source: Rummagene, which extracts columns of genes from supplementary tables. Genes are given as human symbols even where the study used another organism, and not in the table's order.

Genes (1970): ESRRA, PCBP3, SLC29A1, METTL9, SALL2, TMEM53, NME1, THYN1, C10orf143, SPCS2, CSF2RB, PLA2G4B, FCF1, BRMS1, EDAR, SLC22A4, FNDC10, ERLN, ETFA, COL6A2, BTF3, ZNF628, PRKCSH, PPP1R14B, RAB13, HTRA1, CYP2S1, CHURC1, CALML4, MDH2, CHRNA7, SCART1, BABAM2, FAM110C, MSRB1, SPATA33, SUV39H1, UBLCP1, ENO1, HSD17B11, LMOD3, RAPSN, RPL22, LILRA5, CTTNBP2NL, SPINK2, MRPL3, MRPS6, SRXN1, SLC39A1, MILR1, PID1, GSR, ANO10, BTF3L4, CD59, EIF4EBP1, ZBED2, BPI, PNPLA1, METTL27, KLK14, C1QTNF4, RHEX, SLC19A1, SDF2L1, POLR2M, EHHADH, CYRIB, SYNGR3, DOC2A, CEBPA, SLC1A5, SRBD1, ALS2CL, PPT1, RAB43, LILRB3, NCAPH, CALHM6, MSH3, PTGES3, SNAI1, TLR4, LILRA1, ATP5F1E, GRB10, FXYD6, SPINT2, MEOX1, PTRHD1, PROK2, IL3RA, DAD1, ATAD3C, ACP3, STPG4, ABHD6, CACNA1A, TLDC2, AP1M1, NRGN, CSNK1G1, CREG1, YEATS4, TNFRSF1B, DNAJC2, LRRC46, BLTP3B, USP49, KCNJ14, FAM227A, RPS19, MELTF, BAIAP3, SDCCAG8, GAPDH, BST2, RNF138, TOMM7, HIGD1A, CKB, PDPR, KLHDC3, LST1, MORN3, KRT73, HIRA, QDPR, SAMHD1, HLA-A, PPP1R14C, HDX, SMDT1, MZT2B, PGD, RELB, PDZK1IP1, ATF5, CFL1, HADHA, CTBS, SMIM10L2A, ATP1B3, ABTB3, OSBPL1A, OSCAR, HTATIP2, ARPIN, ZFAT, LRRC36, NANS, LTV1, RIN1, PPP1R17, TTYH2, MAK, TNFSF13B, TNFSF8, RPS23, LTA4H, PTTG1IP, EIF3L, TSPAN18, FGR, RPLP0, MPG, GDE1, ZNF469, KCTD3, F5, CD4, SLC38A12, ELL, ACOX2, PARL, FOLR2, TESC, PSMA5, CACFD1, RPL30, CD300LF, RPL14, ING2, COX7A2L, DUSP23, NAAA, MMEL1, IER5L, GSTP1, ADGRE2, STX18, AGPAT1, LAP3, RPS4X, LCA5, RITA1, CHRAC1, RUFY4, FBXL2, RNF144B, ZMAT2, FCGR2A, RPS25, GSPT2, SOAT2, C9orf43, CCDC34, TMEM115, ACAA2, PTPRS, OLFM2, RTL8C, CASP5, TOX2, CPSF3, SNRPF, FOXP3, ADPRH, TXNDC17, NCOA1, LYN, ZP3, TTLL12, PGF, ABRACL, AIF1, TKT, EXT1, CLEC12B, ACTG1, HDGFL2, FAF1, SAMSN1, PRDX2, FAM47E, CRACD, UQCRB, EIF2B2, TPT1, RHBDL1, SPI1, PLIN1, UBXN2B, PLEKHO1, MARCKSL1, PLBD2, CD27, BRD3, TRIAP1, SLC24A3, HLA-C, MARCHF2, SF3B6, IFIT3, ACY3, KLHDC9, RRBP1, ZBED3, ZNF358, RHNO1, PELI3, NECTIN2, ZNF48, RTN3, TPRKB, RAB4A, DDX60, CHST13, CD14, NPC2, TKTL1, LOC102724594, ANP32B, SDK2, STAB1, COQ10B, ZNF284, WDR88, ATP6V1E2, P3H3, RET, PINLYP, LTBR, MRC1, MYO7A, LAMTOR1, PTPA, LZIC, EEIG1, XXYLT1, RPL39, SIGLEC15, GID8, MEFV, CCDC149, IL17RE, CPPED1, ATF7IP2, PDZD11, ATG10, STS, C1orf226, TICAM1, P4HA2, PTPN9, H2AX, PPIL3, RAB33A, MMGT1, OSTF1, GAA, RPS14, KIR3DL2, COL9A3, CMTM3, COG7, CNN2, ZCRB1, OLFM1, SPNS3, MCUR1, OAF, KLHDC8B, NFIL3, TSR2, ATP1A1, ASAH2, AQP7, NSA2, PECAM1, CHAF1A, TPGS1, ASF1B, TRAM1, JAML, EIF3D, THEM4, SLC49A3, SOX4, NAGA, ABHD12B, IDH2, SIRPD, XRCC1, EIF1, SLC9A1, PLOD1, MOB4, CD1B, ARL8A, MANBAL, PTP4A3, FBXO27, PLS1, GHITM, MYL9, SURF2, CD93, WLS, CANX, SPTLC3, RHOBTB3, TPTE2, LYRM1, TRIQK, SPATC1L, EDN1, GMPR2, SAMD15, TIMM8A, DNTT, FBLN2, NDUFS5, SELPLG, DAP, FOXRED2, PRR13, TENT4B, CDC42EP4, NAA60, LNP1, COMMD8, LRRC57, HTATSF1, RPS28, MRPL15, ANXA9, SEC61B, MPP7, PLPPR2, CHLSN, NACA, SLC36A4, MICOS10, LPL, NENF, EIPR1, DIMT1, ATP5PF, CFAP57, MS4A3, ZSCAN5A, KGD4, MSL3B, C12orf57, POLR2J, RPL7L1, ZC2HC1C, CRNKL1, ZFAND2A, ZNF428, GON7, LRRC61, SULT1A1, TOMM22, TMCC1, RPL13A, SELENON, ATP6V0E1, COX15, ISCA2, PLLP, IGFBP3, NLRC4, PROS1, IGFBP7, PLVAP, S100A11, TIMP1, TMEM203, F8A1, ST6GALNAC1, NFKB1, PRKACA, NUSAP1, SLC71A2, COX18, TRAPPC6A, RPL27A, CTSS, UBALD2, GPR15, MRPS33, NMNAT1, MRPL54, SLC37A2, BAIAP2L1, ADCY4, NCF2, RGL4, NINJ2, CORO6, ACKR3, F2RL3, RAB3A, CITED4, CROCC2, SORT1, G0S2, SCAPER, YBX1, PTGDR2, UBE2R2, IFT88, TPPP3, SNAPC5, PLA2G4C, CAMP, FBXL14, NGRN, MYDGF, S100A12, EPHX1, MARVELD1, CINP, OPN1SW, DUSP5, PDCD2L, RAB1B, S100A6, PIP5K1B, CMIP, RNF19B, TDRD9, GATA2, THAP10, SHC1, DISP3, AGPAT3, P3H4, P4HB, PNKD, XCR1, CALM2, IRF2BP1, ABI3, SNORC, RPL38, NPM1, GPR155, AZU1, CD300H, OAZ2, FBN2, EEF1AKMT2, FXN, CEP15, POMGNT2, CDKN1C, RRP1B, TEX264, CCNI, RNF130, PDE1B, SNRPD1, PF4, UBE2L6, MAL, OSGIN2, SLC43A2, LCAT, ASGR2, PRDX5, ACO2, SHISA5, ARVCF, KIAA0825, HIGD2A, LILRB2, GORASP2, EIF3I, FARS2, ZKSCAN7, GLIS3, RPS24, MAPKAP1, BCAT1, UBE2D2, SCAND1, JDP2, PRODH, ACTR2, C19orf38, PEX7, CASP9, FBXO39, SVIL, ECI1, TMEM218, UBL7, DDT, ZCCHC17, SCP2, CHMP3, PIGP, EDEM2, TCF7L2, RPS12, LRP3, UBE3D, CHCHD10, TRIM8, LCNL1, FMO4, BZW2, ATP6V1G1, DAB2IP, RPLP1, ATP5F1C, VDAC2, PDZD2, ZFPL1, PDIA4, ADGRE3, LAMB3, RCN1, ARF1, TMEM238, CCDC47, CTDNEP1, NEURL1, BTBD8, RNF7, TREM1, PILRA, DPYD, PRKAG1, MYO1A, PDE3A, RPL34, DMXL2, NOG, TUFM, PSAP, GBE1, TSPAN15, TRAF3IP2, SLC39A7, MS4A4E, ALKBH7, RSL1D1, ZSCAN2, DBP, SLC61A1, MATN1, COL6A1, PLSCR1, DIAPH2, IFI35, NUDT19, HSD17B8, FOXD1, PEA15, PPP2R1A, CRCP, SLC25A10, TVP23C-CDRT4, COMT, LIPA, HK1, EVI5, MS4A4A, ATP6V1F, BCKDK, ADM2, CXCL9, GPSM1, ANKS1B, FBXL19, IFNGR2, ARRB1, DAPK1, CRELD2, IL23A, ZNF614, VASH1, RPS5, SYP, HOMER3, KCTD11, PTMA, VIPR1, TMEM9, ICAM3, FAM241A, GPI, ENDOG, CCDC85B, RIN3, RPL18A, PIK3R3, AKR1C3, RPS27A, STEAP3, PAGR1, NR2F6, SPSB1, ADGRG3, SNPH, ZNF366, RWDD1, CYP24A1, PYGL, RPS13, RPL6, POFUT1, FLOT1, PLBD1, GNS, HAAO, SLC25A6, SURF4, ANXA5, TPM3, KTI12, PRMT2IP, RPL31, ERP29, EPN1, TMEM158, PCYT1B, PRR15, CDK2AP1, KRT2, DUT, TBC1D7, SCIMP, VAPA, ENHO, ACSL1, PITHD1, CBR3, ELFN1, TMED2, FAM234A, NUDT18, CSTA, UBAP1, CCDC51, HMOX1, LAPTM4A, HES4, COL5A2, UBAC1, CRISPLD2, LYNX1, LGALSL, SCUBE2, ADA, RPL7A, CD1D, CHCHD3, PEAK3, GPR27, ZFP69B, ECHS1, POLR2L, HGF, SEMA6B, HM13, UBE2M, SMCO4, PRELID1, SF3B2, NFIA, NME4, ETV4, MRPS15, MINDY1, LILRA6, GPRASP2, FGFR1, ZFY, RPL37A, CARD10, HBEGF, BICC1, RHOG, ST13, SLC67A1, DNAJC28, DEGS1, COL7A1, CNTNAP2, DYSF, PSMC3, PFN1, IFTAP, AKIP1, PFDN2, IL1R1, B4GAT1, SLC26A8, GPHN, KNDC1, VASP, CTTN, COPRS, BLVRA, LCN8, MTCH2, KARS1, CHD5, TNFSF13, AGTRAP, MED1, SCNM1, PIN4, EXOC4, MRPL47, RAB10, SLC35E4, NTRK1, RGS13, SLC35F6, NECAP2, ARMC7, RPS20, SH3KBP1, MPZL2, CNBD2, CACHD1, PHOSPHO1, UBE2E3, FAHD1, CSTB, LRP6, C1orf54, TCF7, S100A10, ECE1, DMAC2L, NUDT2, PROSER2, TLN1, MAP3K3, SUMO2, GPBAR1, TYROBP, SUMF1, PGLS, FOS, CABP5, UBASH3B, ZNF185, FXYD5, BRK1, OCEL1, NDUFA12, TFAP4, FKBP1C, LRRC25, PSME3, TNNT1, ITPKC, CACNB1, NRCAM, ARSD, ZNG1A, UNC13B, EIF4E3, RFC2, CNIH4, PFDN1, GPR84, CTSA, PSPN, RCAN3, ZNF609, TMEM240, GBA1, DHRS7, RGS12, METRNL, PRADC1, GPR20, ACTB, PKP2, IRAK3, TMEM141, UQCRFS1, FLYWCH2, OAT, TAF12, AKAP6, HRH2, AP3B2, TRPM4, AHR, VWF, SEC11A, GAMT, NR1D1, PITPNC1, ITGB8, LRRC26, CHMP4B, CSF1R, GDPD1, DPM3, CORO2A, VNN2, LACTB, PKM, ZMIZ1, SLC15A3, NHERF2, GIMAP1, GGTA1, EFCAB8, LILRA2, AP1S2, SLC39A11, RBP7, IGSF6, PRXL2C, PLA2G7, CCDC121, USP35, UBE2C, ALG8, WARS2, LRRC4B, CLU, CHST7, RPL10A, ANKRD22, HNRNPA1L3, TMEM132D, ELOB, CCNY, AMBRA1, TMEM204, ARHGDIB, ACTR3B, CENPE, LOC102723475, RLN2, RPL12, GUCY1B1, BATF2, ANGPTL4, BSG, OXER1, KRT23, PRLR, BLVRB, RBM27, CDK5, ATP13A2, ZNF730, LMTK2, OAZ1, KIF16B, FGL2, EFTUD2, GPATCH3, ATXN10, PSMD4, PQBP1, FAM209B, GPRIN1, NFIC, ARG2, CTSB, NPIPA5, VIT, GARS1, IMPA2, PGM1, PATL1, MLKL, CAVIN3, HS6ST1, NEURL2, PANX2, RNASE4, TLE2, HPRT1, PTPRU, ATP5PO, ORAI3, RNF135, RPL29, PEPD, ISG20L2, NPM3, AR, EPHA1, PIP4P2, LRRC8B, RNF41, ARC, CPVL, CHCHD2, DNPH1, WFIKKN1, HPGD, LSP1, SND1, MNDA, PNPLA4, H2AC11, C3, RXRA, ZNF221, HCAR3, CTSG, CACNA2D3, GPX3, GIPC3, STYXL1, RPL21, BNC2, APH1A, RPL4, MSRA, ZNF20, TMEM126A, IGF2BP2, PPM1F, FBXO33, DHX32, B4GALT2, LOXL3, ADAM12, SAMD14, RBM47, ABHD18, LIAT1, OXTR, TMPRSS6, VRK2, FSCN1, CLN6, COXFA4, ENSA, ABCC3, AQP3, MRGBP, POLR1E, ASPDH, CCNP, SLC25A5, RAB3D, COX7C, PHC2, PPP1R26, CLTA, AMPD2, TBCA, PDE6G, PTAFR, ADRB1, PC, FBL, DLAT, DPP4, PRPF19, FCGBP, AOAH, LY96, CHSY1, TTLL4, RPLP2, ZBTB7C, ZNF768, DCTD, FUCA1, INAFM1, GM2A, MGAM, COX4I1, VANGL1, KLF5, AURKA, CMTM6, S100A8, HNRNPA0, ATP6V1B2, FFAR3, EREG, CNNM4, GRIN3A, VSIG1, ZNF653, CHP1, CATSPERT, UBASH3A, ARRDC4, NICOL1, GRIK5, PADI6, AFG3L2, ATP5PB, CFDP1, ERG28, ZFP57, ANG, TGM2, EIF3K, KRT5, VSTM1, EPB41L3, EPOP, DGCR6L, PTDSS1, CLIC3, CPT2, ECRG4, FAIM, RPIA, MEGF9, GLTP, UQCRC1, NDUFAF3, S1PR4, GALNT2, CHST15, EEPD1, RPL36, TPMT, PMVK, CDR2L, ETHE1, SPATA6, SLC10A3, PALD1, TNS2, SMIM20, VSIR, FEZ2, INTS2, MOSPD3, SYTL3, PLOD2, KCTD18, TRPV4, SH2D1B, APLP2, EEF1B2, SIRAL1, MS4A2, AP2S1, MAPK3, ANO6, CAPZB, PLK2, MRPL45, TREML4, FTL, NAXE, AKR7A2, UQCR10, SNX33, MYADM, FUCA2, BLMH, NDUFA2, AKAP12, CFAP119, BANP, SPOCK1, TMPO, ZFAND3, FRAT1, HSBP1, PMEL, TMEM14C, C1QC, SUSD3, SMAD1, FSD1, RPL13, LCP1, TIGD3, SLC16A3, ETV1, KANSL1, ADGRG6, STMP1, F2RL1, PEX3, ATP5MC2, ZNF496, DUSP1, UBE2D1, CHST2, SAMD3, DYNC2LI1, TP53TG3D, CUX1, GNMT, LRP5, ITGA2B, MPO, REELD1, USP30, SPG21, SSNA1, ADORA1, WNK2, CCDC170, PDE4A, AVIL, RPL10, TPI1, FA2H, MOCS3, ALAS1, RFFL, HUS1B, SDHAF1, HAL, PRXL2A, COPS9, S100A9, WFS1, GOLM1, CD248, DACH1, RTRAF, RRS1, GNAI2, CDH23, DSTN, TUFT1, NELL2, SIRPB2, EIF3E, SLC25A26, RASGRF2, S1PR2, UBC, CAPNS1, ZSWIM4, HCN2, SLC45A3, PLCB1, MPL, FAM110A, MBD2, RPL8, LY86, H1-7, RPL32, PDCD1, SOAT1, GCHFR, AP5S1, IGFBP6, METTL2B, PDIA3, WBP1L, TST, SIGLEC10, SCARF2, THEMIS2, MRPL16, COX5A, KCNMA1, PIK3AP1, TMPRSS9, CLEC4A, ADGRE1, CEACAM19, TSPAN4, WDR83, SECTM1, PLEKHD1, OSTM1, ZNF554, RPS15, PSMB10, APOBEC3A, PLEKHO2, CALCRL, ERFE, KDELR1, KLRB1, TWF2, WNT5B, ZNF639, CTSD, RPL24, PRKAR1B, SRP14, CHRNA10, ITSN1, POLA2, BID, GLS2, PLXNA4, FNBP1, VAMP5, SIGLEC11, RPL11, EPHX4, COL13A1, REEP3, RPS9, CA14, GALK2, CSF2RA, MICOS13, NAP1L1, ZNF697, HIC1, NCOR2, PFKFB4, SERINC2, NBDY, KIF23, ZNF503, LIPN, COTL1, ASB9, NFAM1, ARHGEF4, SLA2, VPS35, SLC31A1, EIF3J, THAP7, MICAL2, KCNK7, ZNF440, CETN2, HMOX2, FAM89B, CFAP184, RPS15A, ACSS3, AFMID, NKD1, PKN1, NDUFB11, RPL37, FAM53A, PDE8A, ADA2, MRPL18, PPARA, NQO2, NCOA4, EMILIN1, DTL, CRTAP, RPS11, LMTK1, CLEC18A, SEMA4A, CELA1, RAB32, RNPS1, SPARC, CAMKK1, GJC2, VAMP3, TTC1, LYPD2, GOLGA8H, GPR55, CCDC124, AFG1L, NT5M, C8orf76, SCN1B, ZNF462, TM9SF2, KCTD21, MEIS3, TPSAB1, HDAC11, MANEAL, CTDP1, SIK1, MYCBP, SMS, MPND, SERPINB10, OSGIN1, LAPTM5, SCLT1, CD302, PADI4, KCNQ1, HSP90B1, VPS51, S100B, BUD31, ECHDC3, PDE8B, PTGS1, PIGX, ERGIC3, ITGAE, OIP5, GALNT9, TRPC3, PVR, CPLX1, SEPTIN9, APOBR, EGLN1, EPOR, HLA-DRB1, SNX21, EXTL2, PSME1, CDIP1, KCTD10, AHCYL1, LDHB, OLIG1, ACP6, DHRS4, ZFAND6, RARA, COP1, ENTPD8, BACH1, GNAI1, NPAS2, SMPDL3A, FKBP8, POR, RTF2, RIPOR3, TMTC1, STPG3, PLXNB3, MFSD6L, COPE, SFXN5, LYRM4, MAN1C1, CRYL1, CA6, ARHGAP31, ASB13, SELL, SLC34A3, MRPS35, SNAP29, DMAC2, KIF1C, DGAT2, CISD3, TMEM191B, CTF1, SH3PXD2B, ATP5MF, RPL15, PSMF1, SPESP1, SLC46A2, VDR, TTYH3, FTCDNL1, C5AR1, PABPC4, KCNH2, SCN5A, WDR18, NSDHL, NTHL1, ALDH3B1, NINJ1, TGFBI, KIR2DL4, EYA2, DRC10, COPG2, KDM1B, SRPK3, COX6C, LYZ, SARAF, ICA1, ANPEP, BBLN, IMMT, UBL5, GRIK4, DNAJB12, PRSS35, ST14, S100Z, CNPY3, TMSB15B, CLEC10A, MVB12A, SMIM3, SLAMF8, GAS2L1, TMED3, RAB20, LEKR1, RPL19, C17orf114, RCN3, NRIP3, IQGAP2, NPIPB7, HEBP1, AHCY, ZNF334, RPS27, H2AJ, COMMD6, JPT1, LINGO2, MS4A14, CD44, UQCRHL, AQP9, CCDC157, MYCL, NUCB1, CITED2, NIPSNAP2, RPS16, PSRC1, RPL28, TMIE, PARK7, CHI3L2, RIPK2, RHBDD2, CLEC4E, VCF2, SLC7A7, SULF2, CENPH, LKAAEAR1, NMNAT2, CXCL16, BRMS1L, LILRB5, TSEN34, NR4A2, SWI5, ZNF703, TNFSF10, TPK1, DYNC1I2, ETV7, IRAG1, MRAS, PCTP, ZNF385C, AP4M1, SRGN, AKR7L, FIBCD1, AGPAT2, DYNC1LI1, LSM6, CLHC1, SDC3, AOC3, ADAMTS2, RPA2, WDR62, TOMM40L, GLIPR1L2, AGRP, CES1, DCAF6, SIGLEC12, ATP1A2, XKR7, TRPM8, CD48, UQCRH, PPP1R7, DGKK, NDUFV3, TLR5, CSMD1, APOE, RPL23A, CARD16, TGFB1, ZNF106, CPAMD8, CFD, PLAC9, NR4A1, ABHD2, PRAM1, LOC102724428, PXDN, PTGES, RPL27, KIAA0513, GLRX5, SEPTIN10, CSF1, LDHA, BRI3, PLAUR, SNX4, IGF2R, GLIPR2, AMIGO1, ZYX, RAP1A, MAP3K20, SCPEP1, CTNNBIP1, GPX4, LTAP1, ARL3, FCER1G, CD101, VNN1, MAP3K5, CFP, SUSD4, C8orf33, UBA52, CD163L1, NIPA2, ZDHHC12, RACK1, EIF4B, TCEA3, ZCCHC24, THOC7, COX6B1, EVI5L, FAM177A1, EHD4, DEPDC7, GPKOW, TPM1, RAB31, SPATA7, LPXN, MAPK8IP2, USP5, PIK3R6, COL5A1, MMP14, ITGB3, ZNF804A, TMEM86A, SH3RF3, GRINA, IFT22, EPHB3, RPL9, RAB7A, NDUFB10, TMEM205, HCK, RPL7, MARCO, ZDHHC7, DENND10, SLC7A8, P2RY2, EAPP, INPP5A, PLTP, CAB39L, PLEK2, NACAD, GCH1, LILRA4, PSENEN, RBM3, EEF1A1, CYBRD1, PNMA3, C1orf162, CHCHD5, ZNF69, SYN1, ACVR1B, CYP2D6, RBM44, DUSP16, EHD1, ALDH16A1, SLC11A1, MGST2, POGLUT3, G6PD, PRKAR1A, ATP6AP2, EIF2S2, RAD54L, APBA1, SDCBP2, MAPRE1, ALKBH3, PDIA6, RPL35A, PDIA5, TCAIM, GPNMB, SERGEF, CD5, NEO1, CLC, SERPINF2, HIPK2, CKAP4, PABPN1L, CYP4F22, PNMA8A, LGALS9, ARL5C, SIRPG, GRN, GRB2, RPL5, HADHB, PITPNA, EIF5AL1, SNN, CRTAM, CRLF2, FAM194C, PEX14, HSDL2, CDC42EP1, PSEN1, MYO10, EVC2, CC2D2B, TBXAS1, SIGLEC7, ERH, GPR137B, RNASE2, WARS1, NRG1, PGAM1, BAG1, PYCARD, SIGLEC9, IQSEC2, RPS29, FKBP5, STX11, PAFAH1B3, GAS7, APOBEC3B, RAC2, TLR8, ATG3, AP3S2, ANKRD50, RHOT1, ISG15, DRAP1, VGLL4, GNA15, LIPC, MRM3, BTBD10, RPS3, ODAD3, ZNF524, SLC24A4, KLF14, WDR25, RFPL2, TBATA, RMP24, KIF1B, GLUL, PNO1, COX16, GNPDA1, SGPP2, IGHMBP2, ATP6V1E1, PPP1R8, PLAAT2, BAALC, SULT1A2, ANXA11, BRICD5, CXCR2, VIM, EIF3H, SIRPB1, VDAC1, CAVIN4, APOA2, JPH3, ZNF277, S100P, SPTBN4, PABPC1, LMNA, ZNF385A, TMEM52B, RPL3, LOC102724159, ENOX2, IL17RC, STK3, C19orf53, ALDH8A1, GYPC, PARVB, NPL, NBL1, ALG12, TRIR, TNIP1, SRGAP2C, UBR7, DCHS1, TBC1D16, SIL1, RPL36AL, EIF3F, ABCC4, GAS1, TPRG1L, ABRAXAS1, TNFAIP2, CDA, PPA1, FBP1, UFC1, RPS8, EBPL, RCSD1, DDX49, ANKHD1-EIF4EBP3, SLC6A12, RAB5C, TMX1, LOC102724023, CD86, LOXL4, PDLIM7, TIMM13, CWF19L1, UBIAD1, CCR3, SMOX, CSTPP1, RPS2, MAD1L1, WWC2, EEF2, CD300C, LGALS2, TMED9, TBC1D8, NTN4, PTP4A2, FTH1, TIMM23, ANKRD61, FPR1, PUDP, BRCC3, COX14, PGM5, RPH3A, VMO1, SNRPD2, PCDH1, RCC1L, ZSWIM9, TXNRD3, TMEM150B, MBOAT7, ARHGAP11A-SCG5, STAT1, F8, COMMD9, CTNNBL1, PSTPIP2, VAV1, MS4A7, FHIT, IFITM5, RNF224, NSG1, NUCB2, DCTN6, CLPB, POLD3, NOL7, RBBP8, SCARF1, FCGR3A, FOLR3, LRP1, ZDHHC1, HDC, CISD1, KYNU, SEC23B, ADAMDEC1, ME1, LILRB4, NDST1, AATF, TUBB2A, TXNL4A, CD36, AP2M1, OGFR, LETM2, EXOC3L1, RALB, GALR3, CLEC4F, ALDH2, GOLPH3, SERPINA1, SLC16A10, CGN, COX8A, ZMYND15, SLC2A9, SEC13, TALDO1, FCGRT, PTK7, PROM1, GRHPR, NUTM2B, CTDSPL, IRF6, DDIT4, AJAP1, TUBB, RILPL2, GPT, HDLBP, HP, MRPL23, SYDE2, PER3, EXT2, SLC26A1, LRRN3, TOM1, TMPRSS13, EPB41L1, ARMCX1, CCNJ, GLYATL1, DTNBP1, PDZD4, COQ2, MBOAT2, CMTM7, MRPL36, PLXDC2, ASAH1, MED4, TXN2, RHOA, MFNG, MAP2K5, NSMCE1, PADI2, FAM32A, PPP2CA, LASP1, SHTN1, TNNC2, ARPC4, MAP7, NOP10, PDC, SLC16A5, CD34, RFLNB, ITM2B, REEP6, SLC17A5, MRPS24, NHEJ1, HSPA5, NRXN2, CD7, RUMY1, GLRX, DPF1, NOP53, DLG4, C8orf82, QSOX1, SH3BGRL3, NOTCH3, MTFMT, BCL2L13, PLCL2, RPL23, SERPINB1, NKIRAS2, LIN9, MARCHF5, QPCT
Column: 13148_2025_1998_MOESM6_ESM.xls-DOWN_Twin_noiseq_results-symbol

Paper: PMC12599069 (part 2 of 2)
